Paper: PMC10950503
Gene lists read by software from the paper's tables and supplementary files (Rummagene). Names were converted to human gene symbols, whatever the organism studied; row order is not kept.

Column: main.nxml-Table_2-Test_function
Genes (8): F7, F10, F9, F2, F5, F3, ATP5PF, F8
